Paper: PMC8107473
Gene lists read by software from the paper's tables and supplementary files (Rummagene). Names were converted to human gene symbols, whatever the organism studied; row order is not kept.

Column: Table_3.DOCX-0-Gene; Table_4.DOCX-0-Unnamed_0
Caption: The expression localizations of the glycolysis-associated genes in THCA tissues are clarified in **Supplementary Table 3**  Click here for additional data file
Genes (5): PPFIA4 CHST6 STC1 FBP2 TGFBI

Column: Table_2.DOCX-0-Gene
Caption: A primer sequence of the six genes was used and is presented in the **Supplementary Table 2**  Click here for additional data file
Genes (6): CHST6 PPFIA4 POM121C TGFBI STC1 FBP2

Column: Table_1.DOCX-0-KEGG_GLYCOLYSIS__GLUCONEOGENESIS
Caption: different gene sets (KEGG_GLYCOLYSIS_GLUCONEOGENESIS, HALLMARK_GLYCOLYSIS, and REACTOME_GLYCOLYSIS). These gene sets are presented in the **Supplementary Table 1**  Click here for additional data file
Genes (62): ALDH3A2 ALDOA LDHAL6A ADH1A PFKP GALM PGK1 HK3 PGAM2 ALDH1A3 PCK2 PGAM1 PCK1 PKLR ALDOB G6PC2 GPI ADH6 BPGM LDHAL6B ALDH7A1 PFKM LDHC ALDH2 HK1 AKR1A1 ACSS1 PGM2 PDHA1 ENO1 ENO3 ADH5 ADH4 G6PC1 PGM1 ALDOC LDHA ENO2 HK2 GAPDH ALDH9A1 PKM PGK2 PGAM4 LDHB ALDH3B1 DLD ALDH3B2 PDHA2 ADH1C FBP2 ACSS2 PFKL ALDH1B1 GCK ADH7 ALDH3A1 FBP1 PDHB DLAT ADH1B TPI1

Column: Table_1.DOCX-0-HALLMARK_GLYCOLYSIS
Genes (198): ALDOB AK4 PFKP ENO1 GMPPB DEPDC1 CHST2 PRPS1 PGK1 DLD PHKA2 NANP HMMR GNPDA1 BPNT1 KIF2A ME2 PPFIA4 DCN PSMC4 G6PD LDHA NSDHL PGM2 FAM162A PDK3 HS2ST1 HSPA5 ARPP19 PGAM1 RPE SDC3 CHST1 VCAN FBP2 B3GALT6 PFKFB1 NDUFV3 P4HA2 PC PYGL HS6ST2 ME1 CASP6 GFUS CLDN9 ANG ANKZF1 CTH HOMER1 EFNA3 ZNF292 NASP B3GAT1 GALK2 AKR1A1 B4GALT2 KDELR3 KIF20A CHST12 GYS2 MDH1 IRS2 QSOX1 ECD RARS1 EGLN3 TGFBI LDHC STC1 RRAGD XYLT2 DDIT4 B4GALT7 CHST4 POLR3K PYGB MED24 ALG1 MERTK EXT1 HAX1 MIF SLC16A3 SLC25A10 GALE CLN6 GAPDHS TALDO1 FUT8 NT5E CITED2 IGFBP3 GLCE GPC1 SPAG4 CAPN5 CDK1 SRD5A3 SOX9 HDLBP SLC25A13 TGFA COG2 LCT GNE CLDN3 FKBP4 TPBG PMM2 ADORA2B P4HA1 TPI1 IDH1 TXN PAM RBCK1 CACNA1H UGP2 B4GALT1 TKTL1 HK2 DPYSL4 STC2 VLDLR NDST3 PLOD2 LHPP MET AGRN ARTN MIOX TFF3 ENO2 EGFR ALDH7A1 IDUA SOD1 LHX9 CHST6 AGL PKP2 BIK ALDOA SAP30 GOT1 GMPPA ALDH9A1 PPP2CB GPR87 IL13RA1 STMN1 ELF3 DSC2 GALK1 PKM B3GAT3 GUSB VEGFA PLOD1 EXT2 B3GNT3 ANGPTL4 CXCR4 CHPF2 TPST1 AK3 SLC35A3 COPB2 GFPT1 CHPF GAL3ST1 PPIA SDC2 IER3 SDC1 ABCB6 ERO1A MPI AURKA GCLC SDHC PAXIP1 GYS1 ISG20 CD44 GOT2 SLC37A4 GPC4 MDH2 CYB5A B4GALT4 GLRX GPC3 COL5A1 CENPA MXI1 PGAM2

Column: Table_1.DOCX-0-REACTOME_GLYCOLYSIS
Genes (72): RAE1 NUP210 GCK NUP155 PGP NUP35 TPR NUP37 PGAM2 PGK2 NUP43 AAAS POM121C PFKP PGK1 PFKFB2 GNPDA1 NUP133 NUP85 ENO2 NUP62 NUP58 ALDOC RANBP2 HK3 PRKACG GNPDA2 PFKFB4 PPP2CB NUP42 PFKFB3 PRKACA GAPDHS NUP88 NUP160 GPI PPP2CA NUP54 GCKR PGM2L1 PFKM ALDOB PPP2R5D NUP93 ENO3 SEH1L PFKL BPGM PKM POM121 ALDOA ENO1 NUP214 NUP188 PPP2R1B TPI1 PRKACB PPP2R1A NUP205 PGAM1 ADPGK NUP50 PFKFB1 NUP153 HK1 NUP107 SEC13 GAPDH PKLR HK2 NDC1 NUP98
